Source: Rummagene, which extracts columns of genes from supplementary tables. Genes are given as human symbols even where the study used another organism, and not in the table's order.

Genes (13): DMD, CDKL3, CABLES1, TK2, ACRV1, DMXL2, NOP53, KRAS, STIM2, MBD3L2, TPT1, OCA2, DPM1
Column: v1.xml-Table_2-Gene_symbol

Genes (12): MBD3L2, STIM2, NOP53, CDKL3, DPM1, DMD, CABLES1, ACRV1, TK2, DMXL2, KRAS, TPT1
Column: v1.xml-Table_4-Gene_symbol

Paper: PMC2831159
